Paper: PMC7064892
Source: Rummagene, which extracts columns of genes from supplementary tables. Genes are given as human symbols even where the study used another organism, and not in the table's order.

Column: CGE-97-426-s001.docx-1-Gene
Caption: assess segregation of the filtered variants, in both the proband and the parents (Tables **S1**)  Supplementary Table S1 Primers used for MFSD8 variant confirmation and segregation analysis. Supplementary Table 2. Identified variants in IRD genes after filtering of WES results. Hez: heterozygous, AF: allele frequency (in %). *: not main transcript Supplementary Table 3. Primers used for MFSD8 cDNA sequencing. Supplementary Table 4. Primers used for MFSD8 expression analysis. Supplementary Table 5. Primers used to amplify the insert cloned into a minigene construct. Supplementary Table 6. Primers used to amplify cDNA for human mutant CLN7 Ile67Glufs*3  Click here for additional data file
Genes (10): ABCA4 ABHD12 AHI1 CNGB1 CRB1 IFT172 MFSD8 SNRNP200 USH2A ZNF513
